Paper: PMC7539457
Gene lists read by software from the paper's tables and supplementary files (Rummagene). Names were converted to human gene symbols, whatever the organism studied; row order is not kept.

Column: 10020_2020_220_MOESM1_ESM.docx-0-Gene_symbol; 10020_2020_220_MOESM1_ESM.docx-0-Ensembl_ID
Caption: and 2575 hypomethylated sites. Data analysis in the Reactome Pathway Browser revealed engagement of **1**  Additional file 1: Table S1. Detail results of identified differentially methylated CpG sites
Genes (54): ABCA5, ABCG1, ABCG4, ACADM, ACSL6, AMN, ANGPTL4, AP2A2, AP2M1, AP2S1, CAV1, CLTC, CPT1A, CRAT, CTCF, ELOVL3, ELOVL5, ELOVL6, FASN, FGF19, FGFR1, FOXO3, GATA4, HDLBP, INSM1, KLF14, LDLR, LIPA, LMF1, LPL, LRP1, LRP5, LRP8, LSR, MCAT, MLYCD, NCOR2, NR1H2, PCSK5, PCSK6, PCSK9, PPARA, PPARD, PPARG, PRKACA, PRKACG, RXRA, SLC25A20, SLC27A1, SREBF1, SREBF2, TCF4, TCF7L2, ZDHHC8
